Paper: PMC11187728
Source: Rummagene, which extracts columns of genes from supplementary tables. Genes are given as human symbols even where the study used another organism, and not in the table's order.

Column: v319.xml-Table_1-Gene
Genes (37): ACAN, ACTA2, ADAMTS4, ADAMTS5, BGN, CCR2, COL1A1, COL1A2, COL2A1, COL3A1, COMP, CXCL6, DCN, ELN, FGF2, FMOD, HAS1, HAS2, HAS3, IL10, IL15, IL17A, IL4, IL6, LUM, MKX, MMP1, MMP13, MMP3, MMP9, PIEZO1, PRG4, SCX, TNC, TNMD, TRPV4, VEGFA
